Paper: PMC3788813
Gene lists read by software from the paper's tables and supplementary files (Rummagene). Names were converted to human gene symbols, whatever the organism studied; row order is not kept.

Column: pone.0075675.s005.docx-0-Gene; pone.0075675.s001.docx-0-Gene
Caption: 0.1 (rs2243250, IL4, Fst=0.229; rs542998, RTN3, Fst=0.150; rs2243251, IL4, Fst=0.140; rs10775349, ADCY9, Fst=0.105) (see **Table S5**)  Population differentiation (Fst). (DOCX)  Click here for additional data file
Genes (58): ABO, ACKR1, ADCY9, ADGRE1, ADORA2B, C6, CD36, CD40LG, CFTR, CR1, CSF2, CXCL8, DERL3, FCER1A, FCER2, G6PD, GBP7, GNAS, HBB, HP, ICAM1, IFNG, IFNGR1, IL10, IL12B, IL13, IL17RD, IL17RE, IL1A, IL1B, IL20RA, IL22, IL3, IL4, IL4R, IL5, IL7R, IRF1, LTA, MS4A2, NOD1, NOS2, P4HA2, PDLIM4, RAD50, RTN3, SLC22A4, SLC22A5, SLC44A4, SPTB, STAT6, TLR1, TLR4, TLR6, TLR9, TNF, TRIM5, TSLP

Column: pone.0075675.s002.xlsx-Maiga_et_al_Suppl_Table2-gene_symbol
Caption: 0.003, polymorphisms are ordered by chromosome (coloured differently) and position (see Tables S1 and **S2**)  Squenom Multiplexes. (XLSX)  Click here for additional data file
Genes (58): ACKR1, ADCY9, ADGRE1, ADORA2B, C6, CD36, CD40LG, CFTR, CR1, CSF2, CXCL8, DERL3, FCER1A, FCER2, G6PD, GBP7, GNAS, HBB, HP, ICAM1, IFNG, IFNGR1, IL10, IL12B, IL13, IL17RD, IL17RE, IL1A, IL1B, IL20RA, IL22, IL3, IL4, IL4R, IL5, IL7R, IRF1, LTA, MS4A2, NOD1, NOS2, P4HA2, PDLIM4, RAD50, RTN3, SLC22A4, SLC22A5, SLC44A4, SPTB, STAT6, TLR1, TLR10, TLR4, TLR6, TLR9, TNF, TRIM5, TSLP
